Paper: PMC11682124
Gene lists read by software from the paper's tables and supplementary files (Rummagene). Names were converted to human gene symbols, whatever the organism studied; row order is not kept.

Column: 41598_2024_82734_MOESM2_ESM.xlsx-Sheet1-Unnamed_1
Genes (123): ACP5 ACTA2 ACTB ADIRF ANLN APOE AREG ARL4C ASPM B2M BAMBI BIRC5 CALD1 CAV1 CCDC80 CCN1 CCN2 CD4 CD9 CDKN2B CEMIP CENPF CLDN11 COL1A1 COL1A2 COL3A1 COL6A1 COL6A2 COL8A1 COXFA4L2 CSRP1 CTSL DGKI DSEL DUSP1 EGR1 EIF4EBP1 EMP1 FAM43A FOS FOSB GALNT15 GMFG HES1 HEY1 HLA-A HLA-B HLA-C HMGA1 HTRA3 ID1 ID2 ID3 IGFBP5 IGFBP7 IL11 IL1R1 INSC ITM2B JUN JUNB LGALS1 LGALS3 LIMCH1 MARCKS MGP MKI67 MMP1 MT2A MUSTN1 MYL9 MYLK NNMT NPC2 NR2F2 NR4A1 NT5E NUSAP1 PAPPA PCDH18 PDGFRA PLIN2 PPP1R14A PRC1 PRKAR1A PRRX2 PTGDS PTN RARRES2 RBP1 RDH10 RGS2 RRM2 S100A4 SAMD11 SAT1 SFRP4 SH3BGRL3 SLC16A6 SMOX SOD3 SORBS2 SOX4 SPOCK1 SPON2 SRP14 STC1 STMN1 SYNPO2 TAGLN TBX3 TGFBI THBS1 TIMP1 TIMP3 TKT TMSB4X TOP2A TPM1 TPX2 TSC22D1 UGCG VCAN

Column: 41598_2024_82734_MOESM5_ESM.xlsx-Sheet1-Supplementary_Table4_The_geneset_using_by_ssGSEA
Genes (38): CCL1 CCL11 CCL17 CCL19 CCL2 CCL20 CCL21 CCL22 CCL24 CCL26 CCL28 CCL3 CCL4 CCL5 CCL7 CCR10 CCR4 CCR5 CCR6 CCR7 CSF1 CX3CL1 CXCL1 CXCL10 CXCL11 CXCL12 CXCL13 CXCL16 CXCL2 CXCL3 CXCL5 CXCL6 CXCL8 CXCL9 CXCR2 CXCR3 CXCR4 CXCR5
